Paper: PMC12087067
Gene lists read by software from the paper's tables and supplementary files (Rummagene). Names were converted to human gene symbols, whatever the organism studied; row order is not kept.

Column: 13018_2025_Article_5716.nxml-Table_1-Gene
Genes (8): GRIA1 SIGMAR1 PAQR6 TNFRSF12A FAM162A DDI1 SQLE PYCR1
